Paper: PMC4982482
Source: Rummagene, which extracts columns of genes from supplementary tables. Genes are given as human symbols even where the study used another organism, and not in the table's order.

Column: main.nxml--Nearest_gene
Caption: the known AD-risk loci, but not at the two DLB-risk loci that were tested (**Table 3**)  Results of the main analysis for candidate SNPs which were discovered in typical AD (ref [16], except ∗Seshadri et al. JAMA 2010:303; 1832–40, †Hollingworth et al. Nat Genet 2011:43:429–35) or DLB [17]CR1BIN1INPP5DSCARB2SNCAMEF2CCD2APEPHA1NME8ZCWPW1CLUPTK2BCELF1MS4A4EMS4A6APICALMSORL1FERMT2SLC24A4RIN3ABCA7APOECD33EXOC3L2BLOC1S3MARK4CASS4
Genes (22): CASS4, CLU, SNCA, MEF2C, CD33, NME8, CELF1, EPHA1, APOE, PICALM, SORL1, MS4A4E, CD2AP, SCARB2, BIN1, ABCA7, CR1, INPP5D, PTK2B, FERMT2, MS4A6A, ZCWPW1
